Gene lists read by software from the paper's tables and supplementary files (Rummagene). Names were converted to human gene symbols, whatever the organism studied; row order is not kept.

Genes (10): DOCK10 GPM6A MBP PDGFRA PIP4K2A PTPRZ1 QKI SLC1A2 SLC1A3 VCAN
Column: ADVS-12-2406413-s003.xlsx-marker_gene-Supplementary_Table_1_Effectiveness_testing

Genes (12): BLTP1 CRADD DLGAP4 HSD17B12 MACF1 MAP4 RAPGEF2 RCN1 TMEM131 TNKS ZFAND3 ZMIZ1
Column: ADVS-12-2406413-s003.xlsx-housekeeping_gene-Unnamed_0

Paper: PMC11848634
